Source: Rummagene, which extracts columns of genes from supplementary tables. Genes are given as human symbols even where the study used another organism, and not in the table's order.

Genes (6): CKLF MIEN1 POLR3F POLR3E NUCLEOLIN CD82
Column: sensors-24-00480.nxml-Table_1-Satellite_Number_1

Paper: PMC11154300
